Paper: PMC13580770
Gene lists read by software from the paper's tables and supplementary files (Rummagene). Names were converted to human gene symbols, whatever the organism studied; row order is not kept.

Column: CAS-117-1623-s010.xlsx-Table_S1-Unnamed_1
Genes (239): ABL1, ABL2, ADAMTS13, ADAMTS16, ADAMTS6, ADAMTSL1, AKT1, AKT2, APC, ARID2, ASXL1, ATR, AURKA, AURKB, AXIN1, AXIN2, AXL, BCL10, BCL2L1, BCL6, BCL9, BLM, BMPR1A, BRCA1, BRCA2, BRIP1, BTG2, CANX, CARD11, CBFB, CCNA1, CCNB1, CCND1, CCND2, CCNE1, CCNE2, CCNH, CD19, CD274, CD58, CD79A, CD79B, CDC73, CDH1, CDK1, CDK12, CDK2, CDK4, CDK7, CDK8, CDK9, CDKN1B, CDKN2A, CDKN2B, CDKN2C, CHEK2, CIC, CRKL, CSF1R, CTCF, CTNNA1, CYLD, DAXX, DCUN1D1, DDR2, DICER1, DOT1L, DPYD, DTX1, E2F3, EGFR, EP300, EPHB1, ERBB2, ERBB3, ERCC1, ERCC2, ERCC5, ESR2, ETV1, ETV4, FANCA, FANCE, FANCF, FANCG, FAS, FAT1, FCGR2B, FGF10, FGF14, FGF19, FGF23, FGF3, FGF6, FGFR1, FGFR2, FGFR4, FLCN, FLT1, FLT3, FLT4, FUBP1, GATA2, GNA11, GNA13, GNAS, GSK3B, HIF1A, HNF1A, HRAS, HSP90AA1, HSP90AB1, HSPA4, HSPA5, IDH2, IGF1, IGF2, IKBKB, IKBKE, IKZF1, IL6, IL7R, IRF4, IRS2, JAK1, JAK2, JUN, KAT6A, KDM5A, KMT2D, KRAS, LCK, LIG1, LIG3, LMO1, LYN, MAP2K2, MAPK1, MAPK3, MAX, MCL1, MDM2, MDM4, MEN1, MPL, MRE11, MUC4, MUC6, MUTYH, MYC, MYCL, NBN, NEFH, NF1, NF2, NFKBIA, NKX2-1, NOTCH1, NOTCH2, NOTCH4, NPM1, NRAS, NSD1, NTRK1, NTRK3, PALB2, PAX5, PDCD1LG2, PDGFRB, PGF, PIK3C2B, PIK3C2G, PIK3CA, PIK3CB, PIK3R1, PIK3R3, PMS2, POLB, POLD1, POLE, PPP2R1A, PRKAR1A, PRKCA, PRKCB, PRKCG, PRKCI, PRKDC, PSMB8, PSMB9, PSME1, PSME2, PSME3, PTEN, PTGS2, PTPN11, PTPRD, PTPRT, RAC1, RAD50, RAD51B, RAD51C, RAD51D, RAD52, RAD54L, RARA, RB1, RECQL4, RICTOR, RNF43, RPTOR, RUNX1T1, RXRA, SDHA, SDHC, SMAD4, SMARCB1, SOX2, SOX9, SPOP, SRC, STAT3, STK11, TAP1, TAP2, TAPBP, TBX3, TEK, TENT5C, TERT, TET1, TNF, TNFSF11, TOP1, TSC1, TSC2, TSHR, VEGFB, WT1, ZNF217

Column: CAS-117-1623-s011.xlsx-Table_S2-Unnamed_5
Genes (42): ABL1, ADAMTS1, ADAMTS16, ARID2, ATM, CARD11, CASP8, CDKN2A, CYP2C8, EPHB1, ERBB3, ERBB4, ERCC2, FANCE, FANCL, FAT1, FUBP1, GRIN2A, H1-2, H1-4, KEAP1, KMT2D, LRP1B, MAP2K1, MITF, MTOR, MUC16, MUC4, NOTCH1, PIK3CA, PTCH1, PTPRT, RECQL4, RICTOR, SETD2, SMAD4, SMARCA4, SYNE1, TERT, TP53, TPMT, VHL
